Source: Rummagene, which extracts columns of genes from supplementary tables. Genes are given as human symbols even where the study used another organism, and not in the table's order.

Genes (38): SPHK1, SQLE, RXRB, ALPL, AHR, SRD5A1, HTR2C, HTR5A, CNR2, TOP1, SIGMAR1, SHBG, SERPINA6, ALOX15, ADRA2A, BCL2A1, ALOX5, ADRA2C, ADRA2B, HTR1E, TERT, SRD5A2, CYP19A1, SLC6A4, TRPA1, SLC6A3, AR, RXRG, ACHE, SCD, SPHK2, HTR2A, TRPV1, SLC6A2, SLC5A7, RXRA, UGT2B7, SREBF2
Column: 41598_2024_60721_MOESM1_ESM.pdf-69-RORC

Genes (39): CYP2C19, CA12, CASP9, MGLL, CA9, DRD1, CHRNA4, CHRM2, CA7, ESR2, ESR1, CES2, CA5A, CYP2C9, MIF, CA4, HCAR2, CES1, CA6, DUSP3, APOBEC3A, CHRM1, DRD5, CHRM3, CXCR3, CA5B, GRM2, CA13, GPR35, CLK1, CHRM5, CHRM4, GRIA2, NR2F2, CYP1A2, HSD11B1, CDC25B, CA14, APOBEC3G
Column: 41598_2024_60721_MOESM1_ESM.pdf-70-CA1

Genes (37): RARG, SLC6A2, PTGS1, CES2, SLC6A4, NOS2, BCHE, NR2E3, SIGMAR1, ADRA2C, ACHE, CA4, RIPK2, NOS1, PTGS2, S1PR2, CD81, PNMT, ADRA1A, AR, RORA, CA1, ATP12A, ACP1, CA2, NOS3, CYP17A1, TAAR1, RELA, BRD4, SLC6A3, TLR9, RARB, BRD2, AKR1B10, RARA, BRD3
Column: 41598_2024_60721_MOESM1_ESM.pdf-71-CHRNA7

Genes (42): LTA4H, LIPA, CYP11B1, FABP5, EGFR, FABP4, CHRM4, IDO1, ESR2, HMGCR, NR1H2, G6PD, EIF2AK1, FABP3, DRD2, LSS, CYP2C19, CYP51A1, FFAR1, FNTA, HMOX1, DHCR7, FNTB, CYP11B2, JAK2, FABP1, CYP19A1, JAK1, CYP17A1, NPC1L1, NR1H3, MTNR1A, KCNA5, CTSS, HSD11B1, MAPK1, LRRK2, CTSK, HTR2C, LTB4R, ESR1, MTNR1B
Column: 41598_2024_60721_MOESM1_ESM.pdf-72-CHRM2

Genes (42): SQLE, SCD, PLA2G1B, TYMS, STK3, SIGMAR1, TNNC1, PTAFR, PTPN11, SCN9A, PDE4D, TOP1, TNNT2, TNNI3, SCN5A, PTPN2, RORA, PARP1, NR3C1, SPHK2, OPRK1, PPARA, OPRM1, PTPN6, SLC6A2, RORC, PTPN1, TRPM8, STK26, OPRD1, SHBG, PTGS1, NR3C2, SREBF2, TRPV3, PTGS2, PTPRF, SLC6A4, SPHK1, PPARD, PGR, SLC6A3
Column: 41598_2024_60721_MOESM1_ESM.pdf-73-NR1I3

Genes (39): MIF, APP, ACHE, APOBEC3G, NR3C2, CES1, AHR, AR, CA12, CYP2C19, DRD1, CYP2D6, ADRA2C, CA5A, ADRA2B, HTR2C, APOBEC3A, HTR1E, CA14, CA6, LIPE, ALOX5, HSD11B1, CNR2, CYP1A2, FDPS, CA7, ALOX15, CA5B, BCL2A1, CHRM1, ADRA2A, ESR1, ESR2, HTR3A, GPR35, CES2, CNR1, NR2F2
Column: 41598_2024_60721_MOESM1_ESM.pdf-74-UTS2R

Genes (34): NR1H3, TAAR1, RELA, NOS1, TLR9, PGR, CDC25B, CYP17A1, RORA, ALOX15, NOS2, SLC6A3, CES2, CHRNA7, NOS3, SIGMAR1, MSR1, CHRM2, CNR2, RIPK2, CHRM3, ADRA2C, APOBEC3A, RARA, APOBEC3G, CHRM1, SLC6A2, HTR1E, CHRM4, CHRM5, PTGS1, CRYAB, DNMT1, BCL2A1
Column: 41598_2024_60721_MOESM1_ESM.pdf-75-CHRM1

Genes (37): RXRB, CXCR3, ADRA2B, AHR, RARG, CYP19A1, BCL2A1, RXRG, ADRA2A, CDC25B, ESR2, APOBEC3A, APOBEC3G, NOS2, CHRM1, CYP17A1, CYP1A2, ALOX15, ADRA2C, CA7, SIGMAR1, CHRM4, DNMT1, NOS3, CHRM2, RXRA, PLIN5, TLR9, HTR1E, ACHE, GPR35, CES2, RIPK2, SLC6A3, MAOA, CNR2, RARA
Column: 41598_2024_60721_MOESM1_ESM.pdf-76-S1PR2

Genes (38): CA4, DPP8, CES2, ADRA2A, CA14, SHBG, CA7, UGT2B7, DPP7, NR2F2, NR1I3, DPP4, CNR2, HSD11B1, CASP9, MGLL, CA5A, NR1H3, PPARA, PTGS1, ALOX15, DUSP3, MAOB, APOBEC3A, APOBEC3G, ADRA2B, ACHE, ADRA2C, AR, CA5B, CA6, HTR1E, DRD1, PTPN1, HTR2A, BCL2A1, HTR5A, DRD5
Column: 41598_2024_60721_MOESM1_ESM.pdf-77-HSD11B1

Genes (34): ACHE, AR, CNR1, ADRA2B, CYP51A1, NOS3, ESR1, TLR9, CHRNA7, SIGMAR1, CDC25B, RIPK2, ESR2, CYP2C19, CYP17A1, HSD17B3, CHRM3, CHRM2, CTSD, ADORA1, ADORA2A, CHRNA4, ADORA3, CHRM4, NOS2, SLC6A2, S1PR2, CYP19A1, GPR35, SLC6A3, CNR2, CDC25A, BCHE, CHRM1
Column: 41598_2024_60721_MOESM1_ESM.pdf-78-ESR1

Genes (42): RARB, SHBG, NR1I2, MAPK14, FABP5, NR1H3, GLRA1, SLC6A4, RORA, SQLE, RBP4, RORB, HMGCR, NR3C1, MAPK1, NR3C2, FABP3, NR1I3, POLB, HTR2B, RXRB, PTPN1, PPARG, SIGMAR1, PPARD, PPARA, RARA, RARG, PTGS1, HSD17B3, LSS, SLC6A2, RORC, RXRG, SERPINA6, RXRA, NPC1L1, FABP4, PGR, PTPN6, FABP1, PTPN2
Column: 41598_2024_60721_MOESM1_ESM.pdf-79-FAAH

Genes (38): ALOX5, UGT2B7, GRIA2, HTR2C, CNR2, DRD1, HTR1E, MAOA, ADRA2A, DUSP3, SRD5A2, VDR, CYP19A1, TOP2A, TRPV1, TNF, TERT, CA7, HTR2A, ADRA2C, APOBEC3A, ANPEP, NR2F2, APOBEC3G, SREBF2, HTR5A, ADRA2B, AR, CA5A, CA12, CA5B, CA6, CES2, BCL2A1, CA4, CASP9, CA14, CA9
Column: 41598_2024_60721_MOESM1_ESM.pdf-80-SRD5A1

Genes (37): RORA, NOS3, CDC25B, MIF, SLC5A7, NR1I3, PTPN1, FAAH, SLC6A3, CYP19A1, CHRNA4, TAAR1, NOS2, PTGS1, CYP17A1, ESR1, ACHE, NR1H3, RELA, HSD11B1, MGLL, PPARA, RIPK2, PGR, CYP2C19, SLC6A4, SLC6A2, NOS1, CHRM2, CHRM1, AR, CHRM4, CNR2, SHBG, TLR9, S1PR2, SIGMAR1
Column: 41598_2024_60721_MOESM1_ESM.pdf-81-CES1

Genes (36): HTR1E, MAOA, CES2, CA13, AR, ACHE, SRD5A2, UGT2B7, CSNK2A1, ALOX5, CA2, CA4, HSD11B1, HTR5A, PDE3A, CASP9, CA14, BCL2A1, ADRA2C, SRD5A1, CA12, CHRFAM7A, CA1, AHR, CA5A, ADRA2A, MAOB, CA9, CNR2, APP, CA7, ADRA2B, CA5B, CYP19A1, HTR2C, CA6
Column: 41598_2024_60721_MOESM1_ESM.pdf-82-TRPV1

Genes (36): CYP1A2, RORA, CHRM1, PGR, NOS1, CHRNA4, APOBEC3A, RARA, DRD1, RARB, MGLL, PNMT, CHRM3, APOBEC3G, RIPK2, PTGS2, RARG, PTGS1, DUSP3, CDC25B, CHRNA7, GRM2, PLIN5, CHRM4, PLIN1, GPR35, GRIA2, NR2F2, CHRM2, NOS3, NOS2, CES1, MIF, DRD5, CHRM5, ESR2
Column: 41598_2024_60721_MOESM1_ESM.pdf-83-HSD11B1

Genes (27): CYP17A1, CHRNA4, RELA, APOBEC3G, TLR9, DNMT1, NOS3, SLC6A4, CDC25B, ADRA2B, MSR1, RIPK2, SIGMAR1, APOBEC3A, HSD17B3, PGR, CHRM1, ADRA2C, STS, SLC6A2, NOS2, S1PR2, CHRM2, SLC6A3, CHRM4, ADRA2A, CRYAB
Column: 41598_2024_60721_MOESM1_ESM.pdf-84-SIGMAR1

Genes (42): CXCR3, CDC25B, CHRNA4, BCHE, GLI1, TLR9, ADORA3, HSD11B1, CYP2C19, GLI2, CTSD, CHRM2, FABP4, AR, ESR1, PGR, CES2, CNR1, FAAH, FABP1, HTR2A, ESR2, CES1, NOS3, MAOB, RIPK2, CCR5, ADORA1, ADORA2A, CYP51A1, HSD17B3, NOS2, ATP12A, CDC25A, HMGCR, CYP17A1, FABP5, ACHE, MGLL, CNR2, CYP19A1, FABP3
Column: 41598_2024_60721_MOESM1_ESM.pdf-85-CHRM4

Genes (41): NR1H3, SLC6A4, PTGES, PGR, UGT2B7, ADRA2A, TERT, PTPN1, SLC6A2, SIGMAR1, SCD, PREP, SQLE, PPARG, NR1I3, HTR5A, NR3C2, PTPN2, SERPINA6, NR1I2, NR3C1, SHBG, TRPV1, ACHE, TOP1, SRD5A1, PTPN6, HTR1E, SREBF2, PTGS2, TRPA1, RORC, ADRA2B, SRD5A2, PPARD, PPARA, VDR, HTR2C, ADRA2C, PTGS1, MAOA
Column: 41598_2024_60721_MOESM1_ESM.pdf-86-NPC1L1

Genes (41): CYP17A1, NOS3, CA5B, CA7, SHBG, ACP3, CYP2D6, APOBEC3A, GPR35, SLC6A3, OPRK1, TLR9, CHRND, OPRM1, CA6, AR, CES2, DUSP3, DRD5, CHRNA4, MGLL, CA5A, NR2F2, PGR, CHRNG, CHRNB1, RARA, TAAR1, RORA, APOBEC3G, BCL2A1, AHR, SLC6A2, RELA, RARG, NOS2, HRH3, CHRM4, MIF, CTDSP1, DRD1
Column: 41598_2024_60721_MOESM1_ESM.pdf-87-MAOB

Genes (42): BRD4, BRD3, CHRM1, CA1, ADRA2C, CYP11B1, AR, GABBR1, AKR1B10, FFAR1, CYP51A1, BRD2, DRD2, GPBAR1, GABRG2, HSD17B2, ALOX5, ESR2, DHODH, CYP19A1, CHRM3, FABP3, GABRB2, ADRA1A, ESR1, CYP11B2, HSD17B3, FABP5, HMOX1, FABP4, CDC25B, DPP4, FABP2, GABRA2, CA2, CDC25A, HSD11B1, EIF2AK1, G6PD, CHRM4, BCHE, CA4
Column: 41598_2024_60721_MOESM1_ESM.pdf-88-ADORA2B

Genes (42): MTNR1A, POLA1, P2RX7, LTA4H, NPC1L1, SIGMAR1, PPARD, PABPC1, SCN5A, JAK2, PTGFR, PGR, MMP13, PTGS2, OPRD1, PPARA, LIPA, NR4A1, NR3C2, IMPDH2, NR3C1, MTNR1B, SHH, KCNA5, POLB, ICMT, OPRK1, NQO2, PTGER2, SHBG, PRMT3, PTAFR, JAK1, IDO1, LRRK2, NR1I3, MAPK8, NR1H3, SCN9A, NR1H4, OPRM1, SERPINA6
Column: 41598_2024_60721_MOESM1_ESM.pdf-89-HTR2C

Genes (35): TTK, EPHX2, CNR2, SLC6A3, CA12, TRPV1, CA2, STK26, VDR, CNR1, TBXAS1, AHR, ALOX15, CA4, UTS2R, TRPV3, ADRA2B, SPHK1, CA5A, HTR5A, STK3, UGT2B7, TYMS, HTR1E, TNKS2, BCL2A1, ADRA2C, CA14, AR, MAOA, TRPM8, ACHE, CYP19A1, SRD5A2, CA1
Column: 41598_2024_60721_MOESM1_ESM.pdf-90-SLC18A3

Genes (37): LIPE, CES2, CES1, DPP9, APOBEC3A, DPP7, CHRM1, CHRFAM7A, CHRNA7, DRD5, DPP4, HSD11B1, HSD11B2, NR2F2, CHRM3, ESR1, NOS1, MIF, CA7, DPP8, MGLL, CDC25B, CHRM2, DRD1, CA6, GPR35, DUSP3, CYP1A2, FDPS, CYP2C19, CA9, DNMT1, ESR2, CHRM4, GPBAR1, APOBEC3G, CHRNA4
Column: 41598_2024_60721_MOESM1_ESM.pdf-91-CA5B

Genes (37): STS, BCHE, ACHE, CDC25B, PNMT, AR, RARA, RORA, NOS3, SLC6A3, CCR5, SLC6A2, RIPK2, S1PR2, SIGMAR1, CDC25A, CD81, TLR9, S1PR5, CES2, PTGS1, CES1, CNR1, CHRM2, ADORA1, NOS2, CNR2, ACP1, RARB, ADORA3, ALOX5, ADORA2A, PLIN5, AKR1B10, PTGS2, RARG, CYP17A1
Column: 41598_2024_60721_MOESM1_ESM.pdf-92-NOS1

Genes (42): PPARG, NR1I3, PPARA, ESR1, NR3C2, PPARD, HSD11B1, FNTA, FFAR1, PDE4D, CYP51A1, MAPK3, GLI1, HSD11B2, LSS, FAAH, FABP3, FABP4, NR1H3, POLB, PREP, ESR2, HMGCR, NR3C1, NR1I2, FABP1, PGR, FDFT1, PTGES, FNTB, PTGER2, CYP19A1, HSD17B3, CYP17A1, PLA2G1B, PRKCH, G6PD, CYP2C19, NPC1L1, GLI2, PTGER1, FABP5
Column: 41598_2024_60721_MOESM1_ESM.pdf-93-CTSD

Genes (39): RARG, SCD, SHBG, TOP1, PTPN11, RORA, SERPINA6, HTR1E, SREBF2, PTPN2, TRPA1, MAOA, ACHE, RXRA, PTPRF, RBP4, HTR5A, HTR2C, SIGMAR1, UGT2B7, PTPN1, ADRA2A, SLC6A4, SLC5A7, RXRG, RORC, SQLE, SRD5A2, RARB, ADRA2B, ADRA2C, SRD5A1, SLC6A2, VDR, TERT, SLC6A3, PTPN6, RARA, TRPV1
Column: 41598_2024_60721_MOESM1_ESM.pdf-94-PTGS1

Genes (36): DNMT1, DRD1, DUSP3, MIF, CA13, CA6, CNR1, CES1, APOBEC3A, NOS1, CYP1A2, CNR2, CYP2D6, ESR1, CTDSP1, ALOX5, CHRM2, GPR35, CA14, CA7, BCL2A1, APOBEC3G, CHRM3, AHR, CDC25B, CHRNA4, CES2, AR, CA5A, CHRM4, CHRM1, CA5B, ESR2, CASP9, DRD5, NR2F2
Column: 41598_2024_60721_MOESM1_ESM.pdf-95-MAOB

Genes (37): S1PR2, BRD4, AR, TLR9, SLC6A3, RIPK2, RARG, ALOX5, PGR, AKR1C3, AKR1B1, NOS2, ABCC9, ADORA2B, APH1B, GGPS1, BRD2, ADRA1A, ADORA2A, RORA, CYP17A1, PTGS1, BRD3, SIGMAR1, RXRG, TAAR1, APH1A, SQLE, SLC6A4, RARB, PTGS2, RARA, RELA, ACP3, ADRA2C, CACNA1H, SLC6A2
Column: 41598_2024_60721_MOESM1_ESM.pdf-96-NOS3

Genes (41): CHRM4, CCNB3, JAK1, HSD17B2, CCNB1, CCNE1, DHODH, CA2, CLK4, INSR, CYP19A1, EPHA4, IDO1, DRD2, GSK3B, JAK2, EGFR, CCNB2, HCRTR2, EPHX2, IGF1R, CHRM2, HRH3, JAK3, HCRTR1, KCNA5, FGFR1, EIF2AK1, CCNE2, HRH4, CDK2, CDK1, CA4, HTR2C, CTSS, EIF4H, IMPDH2, CTSK, HMOX1, ICMT, CES1
Column: 41598_2024_60721_MOESM1_ESM.pdf-97-CA1

Genes (42): PSEN1, PSEN2, SIGMAR1, PRKDC, KCNQ1, PTGS2, P2RX7, MTNR1A, PIM1, NCSTN, SCN5A, PIM3, STK26, MAPK8, SLC6A3, OPRK1, NR3C1, MTNR1B, MAOA, PABPC1, KDR, SQLE, LIPA, PTK2, MAPK1, NQO2, OPRD1, PARP1, PREP, MAPK10, MDM2, PER2, NTRK1, LTA4H, PYGL, PTAFR, PSENEN, SCN9A, PGR, LRRK2, NR3C2, OPRM1
Column: 41598_2024_60721_MOESM1_ESM.pdf-98-KCNE1

Genes (40): ALOX5, TNNC1, CA14, CTDSP1, APOBEC3A, TSPO, DNMT1, UTS2R, ALPL, ALOX15, CA5A, ADRA2C, CSNK2A1, TNNI3, CA13, BCL2A1, TRPV1, ADRA2B, CASP9, HTR1E, CA5B, ADRA2A, CA2, TYMS, CA1, APOBEC3G, AR, TRPM8, TNKS2, CA9, TNNT2, ACHE, CA7, AHR, CA6, CA12, TRPV3, TYK2, CES2, CA4
Column: 41598_2024_60721_MOESM1_ESM.pdf-99-STK3

Genes (37): CHRM4, MIF, ADORA1, SQLE, PLIN5, S1PR4, HSD17B3, METAP2, ADORA2A, SIGMAR1, FOLH1, CHRNA4, TLR9, PTGS1, DYRK1A, CHRM2, FNTB, ADORA3, RIPK2, NOS1, GPR35, NOS2, CDC25B, PLIN1, S1PR2, NOS3, CHRM1, PTGS2, RELA, CYP17A1, CHRNB2, MGLL, FDPS, GGPS1, PLA2G1B, HDAC4, CES1
Column: 41598_2024_60721_MOESM1_ESM.pdf-100-DUSP3

Genes (39): ALPL, NR1H3, CA7, AR, CA14, CA13, CA6, FDFT1, CA4, MAOA, CA5A, GLI2, ALOX5, CA12, CA9, MGLL, CYP19A1, SQLE, CA5B, MAOB, GLI1, FAAH, HTR2A, CYP1A2, CNR2, ACHE, ADRA2B, CXCR3, ANPEP, TRPV1, CTDSP1, BCL2A1, SHBG, HTR1E, PPARA, ADRA2C, ALOX15, CSNK2A1, HTR5A
Column: 41598_2024_60721_MOESM1_ESM.pdf-101-CNR2

Genes (38): MGLL, CES1, APOBEC3A, RORA, CES2, PNMT, GALR3, ESR1, NOS1, MIF, PLIN5, FOLH1, NOS2, CHRM1, DNMT1, HDAC4, CHRM5, APOBEC3G, ESR2, DRD5, NOS3, CHRM2, FDPS, FAAH, PLIN1, CHRM4, PTGS1, NR2F2, CHRNA4, PLA2G1B, CYP1A2, CLK1, DUSP3, CDC25B, GPR35, DYRK1A, METAP2, CHRM3
Column: 41598_2024_60721_MOESM1_ESM.pdf-102-CASP9

Genes (42): LSS, CYP17A1, CA12, ADH1C, CHEK1, CA1, ADH1A, S1PR2, FNTB, CHRM5, ADH4, APH1B, CDC7, ADH1B, CHRM1, ABCG2, CDK4, SIGMAR1, CHRM3, CACNA1B, ADH7, ALOX15, CCND1, CA2, CHRM2, ACE, GGPS1, RARA, CHRNA4, ACHE, TLR9, AHR, FNTA, ALDH1A1, RIPK2, CHRM4, CHRNB2, APH1A, RELA, CA5A, SQLE, ALOX12
Column: 41598_2024_60721_MOESM1_ESM.pdf-103-PTGS2

Genes (35): HLCS, IDO1, CTSL, FABP4, HDAC1, FABP3, GABRA1, CYP11B1, GLI2, GABRB3, GABRB2, HTR2B, HTR7, CYP2C19, EPHX2, CYP19A1, GABRG2, CYP11B2, HDAC8, CYP2A6, GLI1, CTSK, HDAC6, GABRA6, DBF4, GABRA3, GSR, GRM1, GABRA2, DRD2, F2, GABRA5, HDAC3, GRM5, DRD4
Column: 41598_2024_60721_MOESM1_ESM.pdf-104-CTSB

Genes (42): MPO, JAK2, MTNR1A, RGS4, MMP13, PSEN2, MGLL, NQO1, PABPC1, SIRT2, PSENEN, NCSTN, TRPA1, PARP1, MCL1, PPARG, MAOA, TDO2, PARP2, MMP8, KAT2B, PSMB5, PDE7A, PIN1, MAPK14, SOAT1, PTPRC, P2RX7, PRSS1, SRD5A1, JAK1, SLC5A7, PTGS2, SLC6A4, PREP, IMPDH2, NQO2, MTNR1B, PSEN1, MMP1, SLC6A2, MAOB
Column: 41598_2024_60721_MOESM1_ESM.pdf-105-IKBKB

Genes (40): CA5B, ADRA2C, APOBEC3G, MAOA, CES1, HTR1E, AKR1B1, APOBEC3A, TYMS, ALOX15, BCL2A1, GPR35, CDC25B, ALOX5, CA14, CTDSP1, CASP9, CA1, CA4, DNMT1, DRD5, FOLH1, CA7, CA6, ACHE, CES2, MAOB, HTR2C, FDPS, CA12, MGLL, CA13, MIF, CA9, HRH2, CA2, DUSP3, ADRA2B, CA5A, HDAC4
Column: 41598_2024_60721_MOESM1_ESM.pdf-106-TTR

Genes (39): S1PR2, CHRNA4, CHRM4, LSS, CHRM2, RORA, RIPK2, ADORA3, APH1A, FNTA, ADORA2A, AVPR2, CHRM1, NOS2, SQLE, GGPS1, ABHD6, APP, AKR1C3, NOS3, ABCC9, SIGMAR1, PLIN5, PLIN1, AKR1B1, RELA, BRS3, AVPR1A, TLR9, ADORA1, PTGS2, BACE1, FNTB, CHRM5, PTGS1, RXRB, NOS1, CHRM3, APH1B
Column: 41598_2024_60721_MOESM1_ESM.pdf-107-CHRM1

Genes (41): KCNA3, EIF2AK1, GRM2, CYP11B2, CASR, GABBR1, CYP2C9, HTR2A, F2R, GCK, CCR1, GABBR2, GLUL, CYP11B1, HTR6, CSF1R, FKBP1A, GSK3B, EPHX2, IDO1, IL6ST, GRIA2, HIF1A, GCGR, CHRM3, CCR9, HSD17B2, CHRNA7, CHRM1, HRH3, ICMT, FNTA, GRM5, CDC25A, KCNA5, EGFR, FDFT1, CYP3A4, FNTB, JAK3, HSD17B3
Column: 41598_2024_60721_MOESM1_ESM.pdf-108-C5AR1

Genes (41): SIGMAR1, MAPK14, NR3C1, PTGS2, KDR, OPRL1, PARP1, MET, PSENEN, PER2, PKM, KIT, NR1H2, LYPLA1, NPY2R, PRKCD, MAP3K11, NPY5R, SCN9A, LIPE, PDE2A, NR1I2, NCSTN, OXTR, PRKCA, PABPC1, SLC10A2, MDM2, MAPK8, PDE10A, PRCP, PTPN1, LYPLA2, P2RX7, PSEN2, NR1H3, PGR, LRRK2, PYGL, PSEN1, PGGT1B
Column: 41598_2024_60721_MOESM1_ESM.pdf-109-KCNH2

Genes (42): SQLE, CA14, TRPV1, HNF4A, PLIN5, CDC25B, ACHE, CHRM1, APOBEC3A, CA13, ADRA2B, TRPA1, CA9, ADRA2C, NOS1, CASP9, CES1, CA6, CA12, RORA, ALOX15, CA4, TNK2, TACR1, PLIN1, GPR35, CA7, CES2, NOS3, DNMT1, ALPL, PTGS1, CA1, ALOX5, APOBEC3G, CA5A, THRA, CA5B, FDPS, NOS2, CHRM4, TTL
Column: 41598_2024_60721_MOESM1_ESM.pdf-110-SLC6A3

Genes (42): CA2, ANPEP, SLC22A3, RNASEH1, TLR9, CYP1A2, CES2, ALOX5, NLRP1, AOC3, CA4, ESR1, S1PR2, CACNA2D1, ESR2, ALB, RIPK2, AHR, CYP2C9, CES1, ADORA3, ADRA2B, ADRA1A, CYP19A1, ADRA2A, RELA, AR, CHRM1, CNR2, CHRM3, CYP2A6, CXCL8, TYR, CYP2C19, CYP2D6, ADRB3, CNR1, CYP3A4, CHRM2, CASR, ADRA2C, ACHE
Column: 41598_2024_60721_MOESM1_ESM.pdf-111-PTGS1

Genes (40): S1PR1, SHBG, KCNH2, S1PR4, GABRG2, HTR2A, FABP4, HTR3A, S1PR5, PLAU, MAOA, F2, HRH1, KIF11, HTR2C, S1PR3, FABP3, PPARA, HTR2B, GABRB3, GABRA1, KDM1A, HTR1B, NOS1, FAAH, MAOB, GSK3B, KCNN4, HTR6, GABRB2, SIGMAR1, HRH3, IGF1R, HSD17B1, IDO1, PTGS2, PTGS1, PNMT, HTR1D, HDAC1
Column: 41598_2024_60721_MOESM1_ESM.pdf-112-ESRRG

Genes (35): MAOA, AR, TAAR1, HTR5A, AHR, BCL2A1, ADRA2B, CA1, TACR2, TYR, HTR2A, APP, CNR2, SPHK2, SLC6A4, TRPA1, ADRA2A, AKR1C3, HTR1E, SLC6A3, SRD5A2, AKR1B1, SLC6A2, ADRA2C, ALPL, CNR1, HTR2C, SLC22A6, ALOX15, CYP19A1, ALOX5, ANPEP, CA13, MAOB, CA12
Column: 41598_2024_60721_MOESM1_ESM.pdf-113-SLC18A2

Genes (42): CA5A, CDC25B, DUSP3, HRH4, APOBEC3A, CA9, GPBAR1, ESR2, CASR, MGLL, MCL1, NR2F2, HRH3, CYP11B1, CES1, GPR35, HNF4A, GRM2, CRHR1, CYP2D6, HSD11B1, CHRM1, CYP11B2, HCAR2, CA7, LIPE, CA6, APOBEC3G, CA2, CASP9, ICAM1, CA4, DRD5, ESR1, DNMT1, MIF, CTDSP1, CES2, FDPS, KIF11, CA5B, CYP1A2
Column: 41598_2024_60721_MOESM1_ESM.pdf-114-CA14

Genes (32): TLR9, TAAR1, CHRM4, PTGS2, CHRNA4, RAC1, CACNA1H, NPBWR1, CACNA1B, NOS2, PLA2G1B, GLI2, PTGES, SLC6A3, PTGS1, PTPN7, RORA, RIPK2, GLI1, RELA, PLIN1, CYP17A1, ACE, NOS1, S1PR2, NOS3, SLC6A4, NR2E3, SLC6A2, ADH1B, PLIN5, ADH1A
Column: 41598_2024_60721_MOESM1_ESM.pdf-115-CHRM2

Genes (42): CHRM4, CYP19A1, DRD1, AKR1C3, CTSB, AKT1, EPHX2, EPHX1, GABRA2, FABP1, DRD4, CHRM3, ADRA1D, APH1A, CYP11B2, CHRNA4, AHR, DRD2, APH1B, ADRA1A, CHRM1, CHRNB2, BRD4, CA1, CHRNA3, CHRNB4, ADRA2A, DRD3, CTSS, ADH4, CHRM2, CTSK, CTSL, CA2, GABRA1, ADRA2B, CYP11B1, DNMT3A, ADRA2C, CHRM5, CACNA1B, ALOX5
Column: 41598_2024_60721_MOESM1_ESM.pdf-116-ADH1C

Genes (35): NCSTN, MMP1, MAOA, HRH1, GRM5, IMPDH2, GABRB2, MAPK14, MPO, HTR2A, GLI1, IDO1, GABRA6, GABRA5, HSD17B2, HTR2C, MTNR1B, HCRTR2, HTR7, GRM1, HTR1D, HRH2, HCRTR1, NQO2, MMP13, MC4R, GABRB3, HTR1A, MAOB, MTNR1A, GABRG2, HTR6, GLI2, HTR1B, HTR2B
Column: 41598_2024_60721_MOESM1_ESM.pdf-117-GABRA3

Genes (40): TRPA1, PPARA, PLK1, UTS2R, SLC6A2, PABPC1, HTR1E, PTPN2, SLC6A4, TNKS2, SHBG, PARP1, HTR2C, PSEN2, P2RX7, CYP19A1, TYMS, ADRA2B, TDO2, PTGS2, ACHE, NR3C2, PSENEN, CA6, AR, TSPO, BCL2A1, SIRT2, CA13, SRD5A2, SRD5A1, CA14, CA5B, SERPINA6, ADRA2C, AHR, TRPV1, PPARD, PREP, PSEN1
Column: 41598_2024_60721_MOESM1_ESM.pdf-118-NR1I2

Genes (42): C5AR1, CHRM4, CES2, AKR1C3, HSD17B3, MSR1, AR, PGR, APH1B, APH1A, MIF, APOBEC3G, NOS2, CDC25B, PLIN5, NOS3, APOBEC3A, AVPR1A, BRS3, ADA, DUSP3, CTDSP1, RXRG, DNMT1, RARB, CRYAB, RIPK2, ACHE, CASP9, RARA, MGLL, BCHE, RORA, PLIN1, PTGS1, RELA, TLR9, CES1, CHRM1, RARG, ABHD6, APP
Column: 41598_2024_60721_MOESM1_ESM.pdf-119-CA7

Genes (42): HIF1A, CHRM3, F2R, JAK3, FNTB, CDC25A, CYP2C19, GRM2, CSF1R, CYP51A1, IL6ST, CYP17A1, LTB4R, CYP11B2, HSD17B3, CHRM4, EPHX2, KCNA3, KIT, FABP3, HMGCR, JAK1, HSD11B1, FABP5, FABP1, CDC25B, KCNA5, KDR, ESR2, FABP4, GRM5, FNTA, CYP19A1, KCNH2, GCGR, ESR1, CHRM1, CYP11B1, CHRM5, JAK2, CNR1, CHRM2
Column: 41598_2024_60721_MOESM1_ESM.pdf-120-CCR1

Genes (42): SERPINA6, NCSTN, PSEN2, PSEN1, NR1I3, RASGRP1, PTGFR, PABPC1, P2RX7, PER2, PPARG, SLC18A3, NPY5R, PRKCE, PDE2A, PYGL, PSENEN, PRKCB, SPHK1, PIM1, SCN9A, PRKCD, PRKCG, PPARD, PTPN2, NR1H3, MAPK8, SHBG, RORA, SPHK2, PRKCQ, SLC6A2, NR3C1, PTPN1, PPARA, POLB, PTGDR, PTPN6, RORC, PIM3, NPC1L1, SLC6A4
Column: 41598_2024_60721_MOESM1_ESM.pdf-121-MAP3K11

Genes (23): TYK2, ADRA2C, CHRM3, APOBEC3A, MGLL, CHRM2, TRPA1, SIGMAR1, ADRA2B, SREBF2, TLR9, CHRNA4, ACHE, THRA, UGT2B7, CHRM1, CDC25B, NOS2, TERT, ADRA2A, SLC6A3, CHRM4, SRD5A2
Column: 41598_2024_60721_MOESM1_ESM.pdf-122-SQLE

Genes (6): ADAM17, ADH1B, ACVR1, ADA, ADAM10, ADH1A
Column: 41598_2024_60721_MOESM1_ESM.pdf-124-ACPP

Genes (32): BMP4, TNF, PNP, ALDH2, ADAM17, TGFBR1, SHH, ALDH3A1, ADH4, EPHA4, MAOA, ERBB2, UGT2B7, ALDH1A1, DPP4, PRMT3, ADH1B, APP, FKBP1A, MAOB, CD81, ADH1C, ADORA1, LCK, HPGDS, CYP2A6, PRKCB, PRKCA, ADH7, EPHA3, MAPK14, COMT
Column: 41598_2024_60721_MOESM1_ESM.pdf-124-ERBB2

Genes (7): ADRA1A, ADH1C, ADORA1, ADH7, ADH4, ADORA2A, ADRA1B
Column: 41598_2024_60721_MOESM1_ESM.pdf-125-ADH1C

Genes (25): GNAI3, MAOB, HPGDS, ALDH2, ALDH3A1, GNAI1, BTK, CHRM1, CCR5, ALDH1A1, MAOA, ADORA2A, ADRA1B, ADH4, CNR1, COMT, HTR2C, OPRD1, UGT2B7, DRD2, ADH7, TBXA2R, PTGER1, ADRA1D, ADORA2B
Column: 41598_2024_60721_MOESM1_ESM.pdf-125-ALDH2

Genes (8): AKR1B1, ADRA2A, ADRB3, ADRA2B, ADRA2C, AHR, ADRA1B, ADRA1D
Column: 41598_2024_60721_MOESM1_ESM.pdf-126-ADRA1B

Genes (27): TBXA2R, ESR1, PRKCQ, GCK, ADRA1D, PRKCB, MGLL, PRKCA, RELA, AR, F2, PRKCE, CXCL12, BTK, HSP90AA1, ADRA2C, TGM2, GNAO1, NCOR2, PRKCD, GNAI1, ALDH2, PRKCH, QDPR, PRKCG, GNAI3, EP300
Column: 41598_2024_60721_MOESM1_ESM.pdf-126-TBXA2R

Genes (40): MAPK1, CYP3A4, SRD5A2, QDPR, GSK3A, EP300, UGT2B7, PDGFRB, RAF1, GLO1, MAPK14, STS, MAPK3, SRD5A1, RPS6KB1, HSD17B1, GNAO1, HSD17B3, HSD17B2, HPGDS, LNPEP, PIK3CA, CYP19A1, NFKB1, CYP1A2, CYP11B2, AKT3, MDM2, AURKA, STAT3, GLB1, CYP11B1, CYP17A1, DHFR, AKR1C3, ALDH2, MGLL, AKR1B10, RARA, GCK
Column: 41598_2024_60721_MOESM1_ESM.pdf-127-FABP5

Genes (43): PIK3CB, JAK1, PRKCB, RXRG, TERT, GNAI1, PTPN1, JUN, PIK3CG, GNAI3, HDAC3, PRKDC, NR2F2, S1PR3, AR, PDPK1, RARB, YWHAG, MTOR, PIK3CD, PDK1, RAC1, BRAF, CASP9, EDNRA, HSP90AA1, NOS2, S1PR1, SRC, GSK3B, NOS3, LCK, TNK2, NCOR2, PDE3B, INSR, PTPN11, RXRB, MAPT, MAPKAPK2, VCP, MCL1, PRKCZ
Column: 41598_2024_60721_MOESM1_ESM.pdf-128-EGFR

Genes (36): PIK3CD, GLI2, STK3, PDE3B, HSP90AA1, ESR1, RAF1, NOS2, SRC, MAPK3, IKBKG, NR4A1, LYN, NOS3, RXRA, GSK3A, PIK3CG, PDPK1, RPS6KB1, MTOR, HIF1A, LCK, PRKCZ, MAPK1, NOS1, JUN, IKBKB, JAK3, MDM2, PIK3R1, PIK3CB, MAPK14, PIK3CA, RAC1, YES1, CASP9
Column: 41598_2024_60721_MOESM1_ESM.pdf-129-RARG

Genes (6): ALDH3A1, ALB, ALK, ALOX12, ALDH2, ALDH1A1
Column: 41598_2024_60721_MOESM1_ESM.pdf-130-AKT3

Genes (39): PLA2G2C, PIK3CD, ALOX5, FABP1, PLA2G10, COMT, PIK3CA, PLA2G2A, PIK3CB, CYP1A2, PLA2G6, CYP2C9, HPGDS, PLA2G5, PLA2G1B, JAK1, JAK3, MAOA, F2, GLUL, TTR, ERBB2, JAK2, UGT2B7, RET, KIT, RXRA, SERPINA6, PIK3R1, CYP2C19, PLA2G4A, CYP3A4, NR1H4, AOC3, RBP4, MAOB, PLA2G4B, CYP2A6, ALOX15
Column: 41598_2024_60721_MOESM1_ESM.pdf-130-GSK3B

Genes (6): AOC3, APH1A, ALOX12, ALOX15, ALOX5, ANPEP
Column: 41598_2024_60721_MOESM1_ESM.pdf-131-ALOX12

Genes (29): PLA2G1B, PTGS1, LTA4H, FGR, PLA2G2A, MAOB, APP, HCK, PLA2G10, APH1B, CYP2C9, ALOX5, PLA2G4A, MAPKAPK2, GLO1, PLA2G6, LAP3, CYP2C19, ITGB2, PTGS2, NCSTN, PLA2G5, PLA2G2C, COMT, MAOA, PLA2G4B, CYP1A2, PSEN1, CYP3A4
Column: 41598_2024_60721_MOESM1_ESM.pdf-131-CYP2C9

Genes (30): PSEN1, NDUFA9, NDUFS6, NDUFA10, NDUFB6, NDUFA7, NDUFS1, NDUFS5, NDUFA2, NDUFS2, NDUFB10, EPHB4, NDUFS7, NDUFC2, NDUFA12, NDUFS8, NDUFB11, PSENEN, NDUFB9, NDUFAB1, NDUFA13, PSEN2, EPHB3, NDUFB5, NDUFA8, NDUFS3, APP, NDUFA6, NCSTN, NDUFV2
Column: 41598_2024_60721_MOESM1_ESM.pdf-132-EPHB3

Genes (43): TTR, NDUFA13, MAPK1, CASP8, GRIN1, MAPK8, PRSS1, NDUFAB1, NDUFA6, NDUFA7, MAPT, NDUFS5, MAPK3, NDUFA8, PSEN2, LPL, EGFR, CAPN1, KDR, F2, TGM2, CHRNA7, CRYAB, RELA, NDUFA12, VCP, PLA2G7, LIPC, GSK3A, NDUFV2, NDUFS1, HSP90AA1, GSK3B, NDUFS2, MAPK10, PSENEN, NDUFB6, NDUFS8, NFKB1, GRIN2B, CETP, MSR1, CTSD
Column: 41598_2024_60721_MOESM1_ESM.pdf-133-NDUFC2

Genes (43): EP300, JUN, HSPA1A, GAK, MAPK1, NR3C2, HDAC4, SMARCA2, BRD2, SRC, CCND1, HDAC1, PIK3CA, PSEN1, CDK7, GNAI1, MDM2, GNAO1, HSP90AA1, KAT2B, GNAI3, BRD3, KDM4A, CASP8, NR3C1, VHL, NCSTN, EZH2, HIF1A, EGFR, HDAC3, STAT3, KDM1A, HDAC7, SMARCA4, MAPK14, NCOR1, PRKDC, BRD4, MAPK8, GSK3B, RELA, PGR
Column: 41598_2024_60721_MOESM1_ESM.pdf-134-BACE1

Genes (5): ATR, ATP12A, ASAH1, AR, AURKA
Column: 41598_2024_60721_MOESM1_ESM.pdf-135-AR

Genes (38): CHEK1, MELK, CDC7, DUT, HSP90AA1, CCNA2, GSK3B, RAD52, TTK, EZH2, GBA2, TOP2A, VHL, MDM2, ATP4A, NCOR2, CDC25A, DPP7, PPP1CC, CCNA1, DBF4, SPHK1, CDC25B, CDK2, CCNB3, CCNE2, SPHK2, CENPE, PCNA, GBA1, CCNB2, EP300, NFKB1, FEN1, GLB1, CCNE1, TYMS, PLEC
Column: 41598_2024_60721_MOESM1_ESM.pdf-135-PIK3R1

Genes (6): AURKA, AURKB, AVPR1A, BMP1, AVPR2, BCL2A1
Column: 41598_2024_60721_MOESM1_ESM.pdf-136-AURKA

Genes (36): NFKB1, CCNB2, CDK1, OXTR, CENPE, F2, ITGB2, PPP1CC, TOP2A, AURKB, CDK2, MMP7, CHRM2, KIF11, RELA, CCNA2, CCNB1, MMP13, CCNB3, EZH2, HSP90AA1, MELK, CCNA1, CHEK1, MCL1, PCNA, PLK1, DUT, CDC25A, TYMS, AVPR2, TTK, FEN1, PTPRC, TACR1, CXCL8
Column: 41598_2024_60721_MOESM1_ESM.pdf-136-CDK1

Genes (6): BRAF, BRD4, BRD3, BMP1, BTK, BRD2
Column: 41598_2024_60721_MOESM1_ESM.pdf-137-BMP1

Genes (40): CSNK2A1, PIK3CA, MMP12, JAK2, KIT, MAPK1, NTRK1, CDK9, RELA, PRKCE, PRKCG, BRD3, HSP90AA1, YWHAG, CCND1, BRD4, MAP3K11, SMARCA4, CCNT1, PRKCB, MAP2K1, PIK3CB, TXK, MAPK3, PIN1, HDAC4, HSPA1A, PRKCH, GSK3B, CTSL, PRKCQ, SRC, RAF1, PRKCD, PPP1CC, FOS, EP300, CAMK2A, VHL, PRKCA
Column: 41598_2024_60721_MOESM1_ESM.pdf-137-MMP3

Paper: PMC11130167 (part 2 of 4)
